Paper: PMC5312405
Source: Rummagene, which extracts columns of genes from supplementary tables. Genes are given as human symbols even where the study used another organism, and not in the table's order.

Column: oncotarget-07-60609-s002.xlsx-C_vs_N_up-External_Database
Caption: and 74 genes were downregulated in the non-treated group compared with the clopidogrel-treated group (**Supplementary Table 1**)
Genes (60): ACP2, ATP6V0B, B3GLCT, BECN1, BTBD1, CAPZA2, CCDC90B, CDKL3, CEP20, CFL1, CLTA, COMMD2, CRHBP, ETFA, FMR1, GALK2, GAS2, GPR85, GRPEL2, GSR, H2AZ1, HMGN3, INO80D, KAZN, KCNS2, LBH, LMAN1, LRRC30, MBD1, NFATC1, OR10G2, OR2T34, OSR2, PCBP2, PDK3, PHF10, PIP5K1A, PQBP1, PRPS1L1, PSMB7, RNF7, RPL4, SLC39A8, SNX2, SNX20, SPATA6, SPCS2, SRSF5, STOML2, SULT2B1, SYNPO2L, TESPA1, TMEM208, TNNI2, TRIM3, TXNDC12, WDR12, YME1L1, YWHAE, ZBTB18

Column: oncotarget-07-60609-s002.xlsx-C_vs_N_up-Unnamed_15
Caption: and 74 genes were downregulated in the non-treated group compared with the clopidogrel-treated group (**Supplementary Table 1**)
Genes (59): ACP2, ATP6V0B, B3GLCT, BECN1, BTBD1, CAPZA2, CCDC90B, CDKL3, CEP20, CFL1, CLTA, COMMD2, CRHBP, ETFA, FMR1, GALK2, GAS2, GPR85, GRPEL2, GSR, H2AZ1, HMGN3, INO80D, KAZN, KCNS2, LBH, LMAN1, LRRC30, MBD1, NFATC1, OR10G2, OR2T34, OSR2, PCBP2, PDK3, PHF10, PIP5K1A, PQBP1, PRPS1L1, PSMB7, RNF7, SLC39A8, SNX2, SNX20, SPATA6, SPCS2, SRSF5, STOML2, SULT2B1, SYNPO2L, TESPA1, TMEM208, TNNI2, TRIM3, TXNDC12, WDR12, YME1L1, YWHAE, ZBTB18

Column: oncotarget-07-60609-s002.xlsx-C_vs_N_dn-External_Database
Caption: and 74 genes were downregulated in the non-treated group compared with the clopidogrel-treated group (**Supplementary Table 1**)
Genes (128): ALCAM, ANKRD28, ANXA4, AP2B1, APPBP2, BACH1, BAG6, CALCOCO2, CCAR1, CCDC47, CHD4, CITED2, CLN5, CNOT8, COPS2, CRTAP, CSNK1G3, CTCFL, CUL2, CUX1, DENND5B, DEPP1, DESI2, DIABLO, DICER1, DMKN, EDN1, EEA1, EGR1, EIF1AD, EIF2AK1, EIF2B4, EIF2S3, FAM107B, FDFT1, FGFR1OP2, FNDC3A, FOXC1, FOXP1, GEMIN6, GLT8D1, GOPC, GPALPP1, GPRC5A, GSK3B, HACD3, HADHA, HBB, HDLBP, HLA-E, HOMER3, HPS3, HSPH1, IQGAP1, IRF9, IVNS1ABP, KTN1, LBR, LCLAT1, LCOR, LEMD2, LPGAT1, LUC7L3, MAP3K20, MBNL1, MCMBP, MRPS10, MRPS27, MTF2, MYO1C, NBPF1, NONO, NR3C1, NUAK1, OTUD1, P4HB, PAIP1, PAK2, PALM2AKAP2, PDGFA, PDPK1, PHLDA1, PKM, PPP3CA, PRRC2C, PTEN, PUM1, RAB14, RABGAP1, RBL2, RC3H2, RGL2, RUNX1T1, SCRN1, SLC2A1, SLC7A1, SMN1, SMNDC1, SNX14, SOS1, SPATS2, SRP72, SRRM2, STYX, TASOR, TCF4, TCF7L2, TENT5A, THOC2, TMEM106B, TMEM183A, TMEM87A, TNKS2, TOP1, TPM4, TRRAP, TSG101, UBE3A, UBXN2A, VGLL4, WASL, WDR43, YBX3, ZDHHC9, ZFR, ZNF148, ZNF217, ZSWIM6

Column: oncotarget-07-60609-s002.xlsx-C_vs_N_dn-Unnamed_15
Caption: and 74 genes were downregulated in the non-treated group compared with the clopidogrel-treated group (**Supplementary Table 1**)
Genes (121): ALCAM, ANKRD28, ANXA4, AP2B1, APPBP2, BAG6, CALCOCO2, CCAR1, CCDC47, CHD4, CITED2, CLN5, CNOT8, COPS2, CSNK1G3, CUL2, CUX1, DENND5B, DEPP1, DESI2, DIABLO, DICER1, DMKN, EDN1, EEA1, EGR1, EIF1AD, EIF2AK1, EIF2B4, EIF2S3, FAM107B, FDFT1, FGFR1OP2, FNDC3A, FOXC1, FOXP1, GEMIN6, GLT8D1, GOPC, GPRC5A, GSK3B, HACD3, HADHA, HBB, HDLBP, HLA-E, HOMER3, HPS3, HSPH1, IQGAP1, IRF9, IVNS1ABP, KTN1, LBR, LCLAT1, LCOR, LEMD2, LPGAT1, LUC7L3, MAP3K20, MBNL1, MCMBP, MRPS10, MRPS27, MTF2, MYO1C, NBPF1, NONO, NR3C1, NUAK1, OTUD1, P4HB, PAIP1, PAK2, PDGFA, PDPK1, PHLDA1, PKM, PPP3CA, PRRC2C, PTEN, PUM1, RAB14, RABGAP1, RBL2, RC3H2, RGL2, RUNX1T1, SCRN1, SLC2A1, SLC7A1, SMNDC1, SNX14, SOS1, SPATS2, SRP72, SRRM2, STYX, TASOR, TCF4, TCF7L2, TENT5A, THOC2, TMEM106B, TMEM87A, TNKS2, TOP1, TPM4, TRRAP, TSG101, UBE3A, UBXN2A, VGLL4, WASL, WDR43, YBX3, ZDHHC9, ZFR, ZNF148, ZNF217, ZSWIM6

Column: oncotarget-07-60609.nxml--Gene
Caption: selected genes that were detected by microarray. These genes included CCAR1, MALAT1, FOXP1, TCF4, PAK**2**  Real-time PCR primers18sCCAR1MALAT1FOXP1TCF4PAK2CUX1PDGFAZNF217TRRAPDICER1P4HBHSPH1AKAP2BACH1
Genes (13): BACH1, CCAR1, CUX1, DICER1, FOXP1, HSPH1, P4HB, PAK2, PALM2AKAP2, PDGFA, TCF4, TRRAP, ZNF217
